Source: Rummagene, which extracts columns of genes from supplementary tables. Genes are given as human symbols even where the study used another organism, and not in the table's order.

Genes (5): CD8A, CD4, NCAM1, CD19, LCN1
Column: BMRI2013-731346.nxml--Unnamed_0

Paper: PMC3842068
